Paper: PMC6244222
Source: Rummagene, which extracts columns of genes from supplementary tables. Genes are given as human symbols even where the study used another organism, and not in the table's order.

Column: 41467_2018_7170_MOESM5_ESM.xlsx-ranked_genes_for_Kim_mRCC-Gene
Caption: the same individual. Toward this, we extended the same analysis on the two patients BC0**3**  Supplementary Data 3
Genes (489): AARS1 ABHD6 ABL2 ACTB ACTR2 ADAR ADNP2 AFF1 AGPAT5 AGTRAP AHNAK AHR AHSA1 AK6 ALCAM AMOTL2 ANTXR2 ANXA3 ANXA5 ANXA8 API5 APOL6 ARHGAP29 ARK2N ARL14EP ARL4C ARMC1 ATF6 ATF7IP2 ATL2 ATP5MC1 ATR ATXN7 ATXN7L3B BAG3 BBX BDP1 BHLHE40 BIRC6 BRD2 BUB3 C12orf57 C18orf21 CALM2 CAP1 CAP2 CAV2 CAVIN1 CBLL1 CCAR1 CCDC137 CCDC80 CCL2 CCT3 CCT5 CCT6A CD2AP CD44 CDC42EP3 CDCP1 CDK11A CDK17 CEBPZ CEBPZOS CEP57 CFAP20 CFAP97 CFLAR CHCHD2 CHMP1A CHMP2B CHORDC1 CIRBP CKS2 CLDN1 CMIP CNBP CNDP2 COMMD2 COX11 CSGALNACT2 CSNK1A1 CTSB CWC22 CXCL5 DDB2 DDX17 DDX18 DDX23 DDX50 DDX56 DGKH DHX57 DHX9 DIABLO DMKN DNAJB6 DNTTIP2 DPF2 DPH3 DR1 DTX3L DUSP11 DUSP6 E2F7 EAF1 EDEM1 EIF1AD EIF3A EIF3I EIF4E EIF5A2 ELOB ENTPD6 ENTPD7 EPAS1 ERBIN ERCC1 ESF1 ETS1 ETS2 ETV6 EXOSC10 FAF2 FAH FAHD1 FAM167A FAM76A FAM91A1 FAN1 FASTKD3 FBN1 FBXL5 FBXO11 FERMT2 FGF2 FGF5 FHIP2A FLII FLNB FLNC FN1 FNDC3B FRG1 FXR1 GABPB1 GART GBP1 GGNBP2 GLIPR1 GLS GNB4 GNL3 GNL3L GOLGA4 GPATCH4 GPR107 GPX8 GRAMD2B GRB10 GTF2A2 GTF2B GTF2H1 GTPBP4 HAPSTR1 HECTD3 HFE HIF1A HIPK1 HLA-B HLA-C HMGA1 HMGA2 HNRNPA2B1 HNRNPH3 HPCAL1 HSP90AA1 HSP90B1 HSPA1A HSPA6 ICE1 IER3IP1 IFI16 IFI27 IFIT2 IFITM2 IGF1R IK INPP5F IREB2 IRF1 IRF9 IRS2 ISG20L2 ITGA2 JMJD1C KHDRBS3 KIN KLF10 KLF3 KLHL11 KPNA1 KPNB1 KRR1 LAMB3 LAMC2 LARP1B LARP4 LARP7 LCLAT1 LGALS3 LIMS1 LIN7C LIX1L LPP LSG1 MAGOHB MAML1 MANBAL MARK3 MBD1 MCAM MDM2 ME2 MED10 MET METAP1 METTL14 MICAL2 MIMS1 MME MMP1 MPDU1 MPHOSPH10 MPHOSPH6 MRFAP1L1 MROH1 MRPL18 MRPL51 MRPL52 MRPS17 MSL1 MSX1 MT1E MTAP MTIF2 MYADM MYH9 NAA15 NAA50 NAB1 NAP1L4 NASP NAT10 NAV3 NBPF15 NBPF9 NCEH1 NCF2 NDUFV3 NELFA NEMF NFAT5 NFIA NGDN NGRN NIP7 NOL11 NOLC1 NR1D2 NUDT19 NUP50 NUP54 NUP62 OGFOD1 PA2G4 PAN3 PARK7 PARP14 PCGF5 PDCD6IP PDE4DIP PER3 PFDN4 PHLDA1 PI4K2B PIGP PIKFYVE PKN2 PLK2 PMAIP1 PML PNN PNO1 POLR1F PPIF PPP1R15A PPP1R9A PRKAB2 PSME2 PSMG2 PTER PUM3 QKI R3HCC1L RAB18 RAB1A RAB21 RAB5A RALB RANBP2 RAP1GDS1 RARS1 RASSF1 RBAK RBBP5 RBBP6 RBM39 RBM47 RBM5 RELL1 RFC1 RFWD3 RIF1 RIOK2 RIPK4 RLIG1 RND3 RNF4 RNF8 RPL14 RPL35A RPL8 RPS2 RPS24 RPS3A RPSA2 RRM2B RRP12 RRP1B RUFY2 RUNDC1 RUNX1 RUNX1T1 SAMD8 SBNO1 SDAD1 SEC11A SEC22B SEMA3C SERINC1 SERP1 SERPINB8 SERPINE1 SETD2 SF3A3 SF3B1 SH3RF1 SIK1 SIPA1L3 SIRT1 SKIL SLAIN2 SLBP SLC16A1 SLC18A2 SLC20A1 SLC25A32 SLC25A36 SLC30A7 SLC30A9 SLC35G2 SLC39A14 SLC39A6 SLC39A9 SLC3A2 SLC46A3 SLC5A3 SLC7A6 SLMAP SMAD2 SMAD5 SMARCA5 SMC3 SMG7 SMNDC1 SON SPDL1 SPTBN1 SPTY2D1 SREK1IP1 SRGAP1 SRP72 SRPRA SSR3 STK17A STYK1 SWAP70 SYS1 TADA2B TAF9 TASOR2 TBC1D1 TBL1XR1 TCERG1 TENT4B TGOLN2 THBS1 THEM4 THUMPD3 TIGAR TIMM8B TIPARP TM4SF1 TMEM126A TMEM126B TMEM209 TMEM33 TMEM60 TNFAIP2 TNFAIP3 TNFAIP6 TNFRSF12A TOM1L1 TOMM6 TOR1AIP1 TOR1AIP2 TPMT TRAPPC13 TRIM22 TRIP6 TRMT10C TUBA1B TVP23B TXNIP TYW3 UBE3A UBE4A UBQLN1 UBR2 UFM1 UGDH UNC119B UPP1 UQCRFS1 USB1 USP31 USP47 UTP25 VEGFA VPS25 VPS26C WDR1 WDR3 WDR43 WDR82 WWC2 XDH XRCC5 YES1 YTHDC2 YWHAG ZBED11 ZBTB35 ZBTB43 ZC3H11A ZC3H12C ZC3HC1 ZCCHC2 ZFAND1 ZFAND2A ZFHX4 ZFX ZMYND11 ZNF217 ZNF22 ZNF267 ZNF28 ZNF281 ZNF292 ZNF3 ZNF326 ZNF460 ZNF544 ZNF557 ZNF567 ZNF654 ZNF830 ZYG11B

Column: 41467_2018_7170_MOESM5_ESM.xlsx-Ranked_genes_from_Chung_BC07M_patient-Gene
Caption: the same individual. Toward this, we extended the same analysis on the two patients BC0**3**  Supplementary Data 3
Genes (496): A2ML1 ABCC5 ABCF1 ABCF2 ABHD11 ABLIM1 ABRACL ACOT13 ACP1 ADD3 ADNP AEN AFF1 AGR2 AHCY ALDH3B2 ALDH9A1 ALG6 ALOX15B ANAPC16 ANKRA2 AP1B1 APOD APOOL AR ARF1 ARHGAP29 ARHGEF3 ARHGEF35 ARL6IP5 ASAH1 ATF7IP ATG12 ATG13 ATG16L2 ATOSA ATP1B1 ATP5MC3 ATP5MK ATP6V0B ATR ATRAID AZGP1 AZIN1 B3GALNT2 BACH1 BAMBI BARD1 BCAP31 BCDIN3D BCL10 BCR BDH1 BEX2 BHLHE40 BORCS5 BRCC3 BROX BSG BTBD10 C11orf58 C1D C1orf116 C1orf198 C2orf76 C5orf22 C6orf62 C9orf78 CALD1 CALML5 CALU CANX CAP1 CASD1 CASKIN2 CCDC6 CCNL1 CD164 CD24 CD44 CD46 CD59 CD82 CD83 CDC42SE1 CDCA4 CDH1 CDKN1C CDR2 CEBPD CEP70 CERS4 CHCHD2 CHD2 CHKA CKAP4 CKB CLDN3 CLDN4 CLEC3A CLIP1 CLMN CLU CMPK1 CNP CNPY2 COG7 COMT CPAP CPPED1 CRBN CREB3L2 CREB3L4 CREBL2 CRISP2 CRISP3 CRKL CSE1L CSGALNACT1 CSRP1 CTBP1 CXADR DAP3 DBI DCBLD2 DDAH1 DDX1 DDX17 DDX18 DDX21 DEGS1 DEK DENND4C DHCR24 DHCR7 DHRS3 DHX57 DLD DNAJA2 DNAJA4 DOP1B DPH3 DSG2 DSP DUSP1 DYNLT1 EBNA1BP2 ECHS1 EDEM1 EDEM3 EDN1 EEF1AKMT3 EFNA1 EHF EIF1 EIF2S3 EIF4B EIF4EBP2 EIF6 ELF3 EN2 ENAH ENTPD1 ENTPD6 EPPK1 EPRS1 ERBB2 ERBB3 ERLEC1 ESCO1 ESRP1 ETFA ETV6 F11R FABP7 FAM114A1 FAM76A FARSB FBXO38 FDFT1 FECH FKBP5 FN3KRP FNIP1 FOS FRA10AC1 FTH1 GALNS GALNT11 GALNT7 GCA GGCT GGCX GLB1 GLUL GNL3 GOLGA3 GOLGA8A GOLGB1 GPATCH2 GPI GPRC5A GRIPAP1 GSE1 GSPT1 GSR GTF2A2 H2BC5 HBS1L HDGF HES6 HIGD1A HLA-B HLA-DQB1 HLA-DRB1 HLA-DRB5 HNRNPU HOXA3 HPS4 HSP90B1 ICAM1 IDH1 IDH2 IER2 IER3IP1 IFNGR2 INPP5F IPO9 IRF2BP2 IRF6 ITGB1 ITPRID2 JKAMP JUN KDELR2 KDM5B KHNYN KIAA0232 KLF2 KLF6 KLHL24 KMT2C KPNA3 KRT19 KRT23 LAMP2 LARS1 LDAF1 LDLR LDOC1 LGALS3 LGALS8 LGMN LIMS1 LIN7C LITAF LRRC58 LRRFIP1 LRRFIP2 LRRN1 MAFF MAK16 MAN1A2 MAP3K1 MARCKS MBD1 MCM9 MDM4 MEAF6 MED10 METTL1 MFF MFSD2A MIA3 MIDN MLX MNS1 MORF4L2 MPDZ MPZL1 MRFAP1 MRPL39 MRPL51 MRPL9 MRPS16 MUC6 MUCL1 MYBPC1 MYH11 MYO6 NAA15 NAP1L1 NCOA7 NDUFC2 NET1 NFIA NFIB NOLC1 NOMO1 NONO NPTN NQO1 NR4A2 NSUN2 NTAQ1 NUCB1 NUCKS1 NUCLEOLIN OAT OAZ3 ODF2L OSER1 PABPC4 PARD6B PCMTD1 PDCD4 PDE8B PDIA3 PDIA4 PERP PI4KB PIAS3 PIGA PIK3R3 PKIB PLEKHA3 PLIN3 PLK2 POLR2J POLR2J2 POLR2L POR PPIA PPP6R3 PRDX3 PRDX5 PRELID1 PRIM2 PRPF40A PRR15L PRRC2C PSMD4 PTPRF PTPRS PYGB R3HDM4 RAB11FIP1 RAB14 RAB3D RAB5A RABEP1 RABIF RALB RAP2B RASD1 RB1CC1 RBM3 RBM4 RBM41 RBX1 RC3H1 RCHY1 REEP5 RHOB RIT1 RNF138 RNPS1 RPL10 RPL14 RPL8 RPN1 RPN2 RPS6KB1 RRAGC RTF1 RTN4 S100A14 SAR1A SAT1 SCAPER SCD SDC4 SDR39U1 SEC13 SEC24A SEC31A SEC63 SELENOH SENP2 SERF2 SERINC2 SERP1 SFT2D1 SGPL1 SIVA1 SKIL SLC19A2 SLC38A1 SLC49A4 SMU1 SND1 SNRNP27 SNRPD3 SORD SOX4 SPAG7 SPINT1 SQOR SQSTM1 SRFBP1 SRP9 SRRM2 SSR3 STARD7 STT3B SUN2 SYNGR2 TAX1BP1 TBL1XR1 TFAP2B TFB2M TFDP2 TFG TGIF1 TGOLN2 TGS1 THRAP3 THUMPD1 TIMM13 TIMMDC1 TM2D2 TM4SF1 TM9SF3 TMBIM4 TMED2 TMED3 TMED4 TMED5 TMEM144 TMEM43 TMEM50B TMEM68 TMEM87A TMUB2 TMX4 TOB2 TOMM20 TOR1AIP2 TOX3 TP53BP2 TP53INP1 TRAPPC2 TRIM36 TRIP11 TRMT112 TRPS1 TSPAN14 TSPAN8 TTC3 TTI1 TUBGCP2 TUFT1 TULP4 TXNIP UBE2D4 UBE2I UBE2R2 UBXN4 UBXN8 UHMK1 UMPS USP22 VAMP8 VAV3 VBP1 VCL VIPR1 VPS26A VPS35 VPS41 VTCN1 WDR26 XXYLT1 YES1 YOD1 YWHAZ ZBTB10 ZDHHC3 ZFP62 ZKSCAN1 ZNF217 ZNF587 ZNF684 ZNF76 ZNG1A ZNG1E

Column: 41467_2018_7170_MOESM5_ESM.xlsx-Ranked_genes_form_Chung_BC03M_patient-Gene
Caption: the same individual. Toward this, we extended the same analysis on the two patients BC0**3**  Supplementary Data 3
Genes (356): ABCF2 ABHD16A ACLY ACSL3 ACVR2A ADAMTS19 AFF4 AHCTF1 AHR AKAP9 ALDH6A1 ALDH9A1 ALDOA AMOTL2 ANAPC16 ANKIB1 ANKRD36C APIP APLP2 APOD APOL2 AR ARL4D ARPC2 ASH1L ATAD5 ATF3 ATF6 ATF6B ATIC ATP1B1 ATP6V1C1 ATP6V1G1 ATP7B ATXN7L3B BBIP1 BDP1 BIRC6 BPTF BRD2 BSG BZW2 CALM2 CALU CCAR2 CCDC7 CCT2 CCT3 CD24 CD46 CD48 CDC23 CDK2 CDK4 CDKAL1 CEMIP2 CEP104 CERS2 CFB CHIC2 CHMP1B CLDN4 CLEC2D CLTC CMAS CNTD1 COMMD9 COX15 COX16 COX6C CRK CRYZL1 CSNK2B CTNND1 CTSC CXCL8 CYB561 CYCS CYP51A1 DDIT4 DDX27 DDX3X DDX49 DHX8 DNAJB14 DSP DSTN DUSP5 EDEM1 EFNA1 EGLN1 EGLN3 EGR1 EIF2S3 EIF3A EIF4B ELAPOR1 ELF3 EOLA1 EPPK1 EPRS1 ETF1 EXOC8 FAM107B FAM76B FANCI FOS FOSB FRG1 FUS GART GATA3 GBP1 GBP3 GFPT1 GIGYF2 GLUL GOLGA8A GOLGA8B GOLGB1 GPRC5A GRB2 GSR GTF2A2 HDDC2 HERC2 HINT1 HLA-A HLA-B HLA-C HLTF HMBOX1 HNRNPU HSP90B1 HSPA1A HSPA1B HSPB8 HUWE1 IER2 IER3 IFI30 IFITM3 IFT38 IL6ST IRF1 ISG15 JKAMP JUN KDM5B KIF11 KIF3B KLF10 KLF6 KLHL24 KPNA2 KRT19 LARP4 LDLR LGALS8 LITAF LRP2 LTN1 LYPLA1 MAFF MAN2A2 MAP3K13 MCL1 MDM4 MED11 MED26 MED29 MED4 MGP MIA2 MICOS10 MPHOSPH9 MRPL24 MRPS17 MTHFR MTOR MYADM MYL12B MYL6B MYLIP MYO5C MYO6 MYOF NAA25 NAP1L1 NCAM2 NEDD9 NFX1 NFYA NIBAN1 NINJ1 NOL9 NQO1 NR4A2 NRIP1 NSUN6 NT5C3A NT5C3B NUB1 OGDH OLA1 OPTN PAK2 PARD6B PCM1 PDCD4 PDIA3 PDIA4 PEBP1 PET100 PHIP PHPT1 PIK3R1 PIN4 PLK2 PNPO PON2 PPAT PPIP5K2 PPP1R15B PPP1R2 PPP4R3A PRKAR1A PRKDC PRPF40A PRXL2A PSAP PSMA2 PSMC2 PSMC6 RAB10 RAB11FIP1 RAB2A RABEP1 RAC1 RAD21 RAD23B RAD51C RANBP2 RASA1 RBM25 RBM47 REEP5 RELL1 REV3L RHOA RHOB RNASE4 RPAIN RPS16 RPS23 RPS3A RTN4 S100A11 SAP18 SDC4 SEC22B SEH1L SELENOH SEMA4B SERF2 SERP1 SERTAD2 SF1 SIK1 SKIL SLC12A2 SLC19A2 SLC35B2 SLC38A2 SLC39A6 SLC5A3 SLMAP SON SOX4 SPRYD4 SPTSSA SQSTM1 SRSF7 SSR1 SSR3 STAM2 STAT3 SUB1 SUDS3 SUN1 SUPT16H SVIL SYNJ2BP TAF4B TBL1XR1 TC2N TCF12 TCIM TERF1 TFAM TFAP2A TFDP2 TGS1 TIPARP TLE3 TMA16 TMED2 TMED4 TMED5 TMEM147 TMEM230 TMEM258 TMEM50B TMEM70 TMTC3 TNFSF10 TNKS2 TNRC6A TOB2 TOR1AIP2 TPR TRIM45 TRPS1 TTC3 TUBB2A TUFT1 TXNIP UBB UBD UBE2H UBE2Z UBE3C UCHL5 UFSP2 UGCG UPK3A VPS26A VSIG10 WFS1 WSB1 XXYLT1 YWHAQ YWHAZ ZC3HAV1 ZDHHC7 ZFAND5 ZFP36L1 ZFYVE16 ZNF195 ZNF217 ZNF33B ZNF43 ZNF850 ZNG1B ZNG1E ZYX
